Gene lists read by software from the paper's tables and supplementary files (Rummagene). Names were converted to human gene symbols, whatever the organism studied; row order is not kept.

Genes (254): ABCC3 ADAMTS1 ADAP2 ADGRE2 ADORA3 AEBP1 AHNAK2 AIF1 ALDH1A3 ALOX5AP AMIGO2 ANXA1 ANXA2 APOBEC3G AQP9 ARPC1B ASS1 ATF3 BACE2 BCL2A1 BIN2 BIRC3 BNC2 C1QA C1QB C1RL C1S C2 C3AR1 C5AR1 CA12 CAPG CASP1 CASP4 CAV2 CCL18 CCL2 CCL20 CCL5 CCN1 CCR5 CD14 CD163 CD248 CD33 CD37 CD44 CD53 CD55 CD69 CEBPB CEMIP CFH CFI CHI3L1 CHI3L2 CLEC2B CLEC5A CLEC7A CLIC1 COL1A2 COL5A1 COL6A2 COL6A3 COLEC12 COPZ2 CORO1A CP CPD CPQ CRIP1 CSF1R CSF2RB CSTA CTSB CTSC CTSH CTSL CTSS CX3CR1 CXCL14 CXCL8 CXCR4 CYBB CYTIP DENND2D DKK1 DPYD DRAM1 DYNLT3 EFEMP1 EGFL6 F13A1 FAP FBLN5 FBN1 FCER1G FCGR2A FCGR2B FGR FHL2 FKBP11 FMOD FNDC3B FUCA1 FXYD5 FZD7 G0S2 GLIPR1 GNA15 GPNMB GPR183 GPR65 GUCY1A1 GYPC GZMA HEPH HLA-DQB1 HMOX1 HP IBSP ICAM1 IFI30 IFITM2 IFITM3 IGFBP3 IGFBP6 IGSF6 IL13RA1 IL13RA2 IL1B IL1R2 IL32 IL6 IL7R ITGB2 ITGBL1 KCNMB1 LAIR1 LAMB1 LAPTM5 LCP1 LCP2 LGALS3 LHFPL2 LIF LILRB1 LILRB2 LILRB4 LOX LOXL1 LPAR6 LTF LY75 LY96 LYVE1 LYZ MAFB MAN1C1 MARCO MOXD1 MVP MXRA5 MXRA8 MYLK NAMPT NCF2 NCF4 NCKAP1L NDRG1 NNMT NPC2 OLR1 P4HA2 PAMR1 PCOLCE PDPN PHF11 PI3 PLA2G2A PLA2G5 PLAU PLAUR PLEK PLIN2 PLTP POSTN PPBP PTX3 PYCARD RAB27A RAC2 RARRES1 RARRES2 RFTN1 RNASE1 RNASE2 RNASE6 RRAS S100A11 S100A4 S100A8 S100A9 SASH3 SCPEP1 SDC1 SDC2 SERPINA3 SERPINE1 SERPING1 SH3TC1 SKAP2 SLA SLC31A2 SLC7A7 SLPI SNAI2 SNX10 SOD2 SPON2 SPP1 SQOR SRGN SRPX2 STAB1 STEAP3 STOM SYNC SYNPO TAGLN TCIRG1 TGFBI THBD THBS1 THEMIS2 TIMP1 TLR1 TLR2 TLR5 TLR7 TMEM140 TMEM176A TMEM176B TNFAIP2 TNFAIP6 TNFRSF1B TREM1 TYROBP UBD UPP1 VAMP8 VCAM1 VNN2 VSIG4
Column: aging-10-101415-s003.docx-0-Gene_symbol

Genes (472): A2M ABCA8 ABCC3 ACP5 ACSL1 ACTA2 ACTG2 ADA2 ADAMTS1 ADAP2 ADGRE1 ADGRE2 ADORA3 AEBP1 AHNAK2 AHR AIF1 ALDH1A1 ALDH1A3 ALOX5AP AMIGO2 ANGPTL4 ANPEP ANXA1 ANXA2 ANXA4 AOAH APLNR APOBEC3G APOC1 APOC2 AQP9 ARHGAP15 ARHGAP29 ARHGAP45 ARHGDIB ARPC1B ASPN ASS1 ATF3 BACE2 BCL2A1 BHLHE41 BIN2 BIRC3 BLNK BNC2 C1QA C1QB C1RL C1S C1orf54 C2 C3 C3AR1 C5AR1 C7 CA12 CAPG CASP1 CASP4 CAV1 CAV2 CCL18 CCL2 CCL20 CCL4 CCL5 CCN1 CCR1 CCR5 CD14 CD163 CD2 CD248 CD302 CD33 CD36 CD37 CD3D CD4 CD44 CD48 CD52 CD53 CD55 CD69 CD74 CD86 CD93 CEBPA CEBPB CEMIP CFD CFH CFI CH25H CHI3L1 CHI3L2 CHST15 CLEC2B CLEC4A CLEC5A CLEC7A CLIC1 COL15A1 COL18A1 COL1A1 COL1A2 COL3A1 COL4A1 COL5A1 COL5A2 COL6A2 COL6A3 COL8A2 COLEC12 COPZ2 CORO1A CP CPD CPQ CPVL CREG1 CRIP1 CRISPLD2 CSF1R CSF2RB CSTA CTSB CTSC CTSH CTSK CTSL CTSS CX3CR1 CXCL1 CXCL10 CXCL12 CXCL13 CXCL14 CXCL2 CXCL3 CXCL5 CXCL6 CXCL8 CXCL9 CXCR4 CYBA CYBB CYP1B1 CYTIP DAB2 DCN DENND2D DKK1 DOCK2 DPYD DRAM1 DSE DUSP1 DYNLT3 ECM2 EDNRA EFEMP1 EGFL6 ENPP2 EPB41L3 EVI2A EVI2B F13A1 FABP5 FAP FAS FBLN5 FBN1 FBP1 FCER1G FCGBP FCGR1A FCGR2A FCGR2B FCGR3B FCGRT FGL2 FGR FHL2 FILIP1L FKBP11 FMOD FN1 FNDC3B FOLR2 FPR1 FSTL1 FUCA1 FXYD5 FYB1 FZD7 G0S2 GBP1 GBP2 GFPT2 GIMAP4 GIMAP6 GLIPR1 GMFG GNA15 GPNMB GPR183 GPR65 GUCY1A1 GYPC GZMA HAMP HCK HCLS1 HEPH HLA-DMA HLA-DMB HLA-DPA1 HLA-DPB1 HLA-DQA1 HLA-DQB1 HLA-DRA HLA-DRB1 HMOX1 HP IBSP ICAM1 IER3 IFI27 IFI30 IFITM1 IFITM2 IFITM3 IGFBP3 IGFBP4 IGFBP6 IGSF6 IL10RA IL13RA1 IL13RA2 IL18 IL1B IL1R1 IL1R2 IL32 IL4R IL6 IL7R IRF8 ISLR ITGA5 ITGB2 ITGBL1 JUNB KCNJ2 KCNMB1 KCTD12 LAIR1 LAMB1 LAPTM5 LCP1 LCP2 LGALS3 LHFPL2 LIF LILRB1 LILRB2 LILRB4 LOX LOXL1 LPAR6 LPXN LRRC15 LRRC32 LST1 LTBP2 LTF LUM LXN LY75 LY86 LY96 LYN LYVE1 LYZ MAFB MAN1C1 MAN2A1 MAP3K8 MARCO MFSD1 MGAT4A MGP MGST2 MMP1 MMP7 MMP9 MNDA MOXD1 MS4A4A MS4A6A MVP MX2 MXRA5 MXRA8 MYL9 MYLK MYO1F MYOF NAMPT NCF2 NCF4 NCKAP1L NDRG1 NIBAN1 NID2 NMRK1 NNMT NPC2 NPL NUPR1 OLFML2B OLFML3 OLR1 OSTF1 P2RY13 P4HA2 PAMR1 PCOLCE PDLIM1 PDPN PERP PHF11 PI3 PLA2G2A PLA2G5 PLAAT4 PLAC8 PLAGL1 PLAU PLAUR PLCG2 PLEK PLIN2 PLS3 PLTP POSTN PPBP PRF1 PRSS23 PTER PTGER4 PTGS2 PTPN6 PTPRC PTX3 PYCARD RAB27A RAB32 RABGAP1L RAC2 RARRES1 RARRES2 RCAN2 RFTN1 RGS1 RGS10 RGS2 RNASE1 RNASE2 RNASE6 RNASET2 RND3 RRAS S100A10 S100A11 S100A4 S100A8 S100A9 SAMSN1 SASH3 SAT1 SCIN SCPEP1 SDC1 SDC2 SDC4 SELL SEMA3C SERPINA1 SERPINA3 SERPINB1 SERPINE1 SERPINF1 SERPING1 SFRP4 SH3TC1 SKAP2 SLA SLAMF8 SLC2A5 SLC31A2 SLC7A7 SLCO2B1 SLIT2 SLN SLPI SMCO4 SNAI2 SNX10 SOD2 SPINT2 SPON2 SPP1 SQOR SRGN SRPX2 STAB1 STEAP1 STEAP3 STOM SULF1 SYK SYNC SYNGR2 SYNPO TAGLN TBXAS1 TCIM TCIRG1 TDO2 TES TFEC TGFBI TGFBR2 THBD THBS1 THBS2 THEMIS2 TIMP1 TLR1 TLR2 TLR5 TLR7 TMEM140 TMEM176A TMEM176B TNFAIP2 TNFAIP3 TNFAIP6 TNFAIP8 TNFRSF1B TNFSF10 TPBG TPD52L1 TREM1 TREM2 TRIM22 TRIM38 TWIST1 TYROBP UBD UPP1 VAMP8 VCAM1 VNN2 VSIG4 WIPI1 ZFP36
Column: aging-10-101415-s002.docx-0-Gene_symbol
Caption: potential function of the DEGs, we performed functional enrichment analysis of the 480 genes (**Supplementary Table S1**)

Paper: PMC5940130
